Gene lists read by software from the paper's tables and supplementary files (Rummagene). Names were converted to human gene symbols, whatever the organism studied; row order is not kept.

Genes (13): AVL9 DRAM1 FCHO1 SETBP1 MAPK1 TENT4B RSPH14 JMJD1C SEMA3D ANKFY1 KLRG1 TCF20 ASPSCR1
Column: media-2.xlsx-ST6-Unnamed_21

Genes (37): KSR2 PHACTR1 S100PBP KDM4C CTBP2 PER3 FTO NRXN3 MSRB3 SAMD5 DLEU7 PABPC1L ADARB1 AGAP1 AK5 GNG7 PDILT BTRC JHY NRG2 EXD3 INO80D DGKG TMCO4 SYN3 PATJ MEIS1 NOL4L SDK1 RGS16 ARID2 ZDHHC24 AKAIN1 ROBO2 DYNC2H1 GNAO1 TNFRSF14
Column: media-2.xlsx-ST8-Unnamed_4

Genes (7): RSPH14 DRD2 GNAO1 KSR2 SEMA3F RNASEL STON1-GTF2A1L
Column: media-2.xlsx-ST15-Unnamed_5

Genes (370): F2RL3 CSDC2 NIF3L1 RFNG MED11 ZIK1 GTPBP3 SLC14A2 PDGFC PCDH17 UNKL DESI1 ZC3H11A CABCOCO1 BAIAP3 HSPE1 ANO8 HEXD ERP44 ALOX15 NOTUM ZNF530 UBE2G1 NPB TBC1D2B ALYREF SEC11A EBLN1 NEBL ZNF189 PLXDC2 STX17 PEAK1 LNX2 TOB2 ZNF544 PHC1 PPIL2 SNX20 PDPK1 KBTBD2 ETFDH ZNF547 CDX2 THAP7 NDUFB10 KLRG1 PCYT2 ECI1 HGS NMB ACO2 TMEM221 WDR73 ZNF304 CCDC57 OR3A3 DCXR INCA1 AOX1 C1QL3 ZNF671 FTCDNL1 DRAM1 UBE2M CHPT1 SLC27A5 CAMKK1 FAHD1 AURKC C4orf46 REEP3 ZNF550 ZNF8 ALDOB CHRNA3 ZSCAN4 ZNF446 PHF5A SEMA3A ZNF324 PTX4 A2ML1 SEC61B POLR1D MTIF3 ALPK3 GNG13 MPG B3GNT3 GFER PLPPR1 CHMP2A ACTL8 MSANTD3 RPL18A SNU13 PPIL3 ZNF264 ALG2 MAPK8IP3 ZSCAN18 TBL3 SGSM2 POU5F1B CHADL SPNS2 ZNF584 EGR2 ZNF551 ZBED6 SLC39A12 RANGAP1 CLCN7 JMJD1C OR7A10 SNRPE ARID5B CCDC134 MPV17L2 HSPE1-MOB4 MOB4 PPP3R2 SIN3B BMPER ZNF211 SCIMP GNPTAB RHOBTB1 A1BG TYW5 ATP8A2 M6PR PMM1 SEMA3D NIBAN3 MED26 PGLS MALRD1 TMEM204 ZNF132 ATP2A3 HEATR3 ZNF419 CIB2 CCDC154 A2M ITGAE ZNF329 MEI1 RHBDF1 CYLD MNT UNC13A ZNF805 TENT4B SGO2 TDRD3 MZF1 CLK1 AICDA LRATD2 XRCC6 NUP37 ELOA2 RSPH14 CCDC124 ZSCAN1 BOLL TOP3B RIMKLB PHETA2 PDE6G KCTD18 RAPGEF2 ZNF497 KIF1C TM4SF5 NUBP2 IFI30 FCHO1 C2orf69 CYLC2 TSR1 ZNF154 OXLD1 IGSF21 EPG5 CYP2D6 PKD1 SMDT1 ARL5B NME3 LMTK1 PARPBP HS3ST6 RRP7A ATP2B4 RAC3 CDC45 LRRC45 GPS1 YPEL1 RTKN2 ZBTB45 METRN ZNF324B RPL3L SLC27A1 SLC38A10 COLGALT1 OR7A5 ZNF548 SLC28A1 NKD1 NCBP3 OGFOD3 ZNF134 MYBBP1A NDUFA6 PDE1C SETBP1 TRIM28 CRAMP1 TNFRSF13C MYADML2 ZNF416 CENPM ZSCAN22 RCN2 CHTF18 SKIC8 VN1R1 PZP MYC RPS5 CYBC1 IFT140 MRPL50 BAAT RPS2 CAVIN4 PFN1 PPID PYCR1 VMO1 PRSS27 TRPV3 ATP5MGL SLC5A5 MAP1S JAK3 TTLL12 SERHL2 NSUN6 LMF1 HSPD1 ST8SIA6 SREBF2 MINK1 ZNF543 TCF20 ZNF256 CEMP1 HAGH BBS9 ZNF837 ADO MLST8 CIAO3 ZNF773 GP1BA ARFGAP3 ZNF365 PLCL1 POLDIP3 FOXK2 SIRT7 CCDC137 RAB36 TSPAN3 ZNF418 EME2 NT5C3A UBE2L3 ANAPC11 SPMIP2 CAMTA2 CLEC6A ARRDC2 CSNK1D RP9 PPM1F NFAM1 TSR3 FMOD ADCY7 INSL3 CDK1 LZTR1 ZNF587B ZNF586 PSTPIP1 ARHGDIA FBXL16 RAB3A ZNF17 YDJC SLC25A11 FKBP9 BZW1 ZZEF1 ZSCAN2 RIMBP3C DIAPH3 MEIOB ACSBG1 SPNS3 NRBF2 WBP2NL NAGA GGT6 ANKFY1 GPR12 IDH3A TELO2 UQCC4 ZNF749 MRPS34 PDE8A KCNN1 NOXO1 RNF167 MAPK1 SYNGR3 SPATS2L UFD1 L3MBTL2 CYB5D2 SEMA3E GHRHR SOX8 ZNF471 ZNF592 CNEP1R1 NOD2 FNIP2 TEF GTF3A POLR3H RPUSD1 ARL16 SDF2L1 ZNF772 GNPTG TPSAB1 CLEC4E INVS CCNF GOLGA6L4 ENO3 P2RX1 CACNB2 IGFALS PAFAH1B1 RNF151 SHISA8 E4F1 ASPSCR1 CHD9
Column: media-2.xlsx-ST17-Unnamed_3

Genes (375): EGR2 ZNF418 VN1R1 CDK1 MALRD1 OXLD1 SEMA3A RP9 HSPE1 SNRPE GTPBP3 DESI1 NIF3L1 ETFDH NSUN6 UNKL NT5C3A WBP2NL TTLL12 NUP37 BOLL C4orf46 CENPM ALG2 ARHGDIA SLC14A2 FBXL16 CYB5D2 LMTK1 NME3 PPIL2 NKD1 RHBDF1 ZNF365 SEPTIN3 DIAPH3 CHADL JPT2 SLC25A11 FCHO1 OGFOD3 RNF167 PHETA2 MNT AURKC MINK1 RNF151 ARL16 SLC38A10 TRIM28 METRN ZNF211 ERP44 RAB3A ZNF547 ZSCAN4 ZNF256 CLEC4E ZNF530 M6PR SLC28A1 TSPAN3 GGT6 TMEM204 FMOD KCTD18 NUBP2 NOTUM NRBF2 CAVIN4 MAPK8IP3 GOLGA6L4 OR3A3 PPIL3 CLEC6A PCDH17 PDE1C ZNF17 IGFALS EME2 PDE8A F2RL3 DCXR MTIF3 TOB2 CSNK1D KLRG1 IFI30 ADCY7 ST8SIA6 PLCL1 ZNF586 ZNF543 TMEM221 SEC61B NOXO1 ZNF471 ZNF772 ZSCAN2 MPV17L2 SYNGR3 CCDC124 ZNF592 RPS2 ARFGAP3 CCNF EBLN1 PTX4 A1BG CHPT1 ZNF584 CABCOCO1 ITGAE CYLC2 SIRT7 SEC11A CCDC57 MZF1 SPNS2 RAPGEF2 CYLD TELO2 LZTR1 AICDA PSTPIP1 CIB2 NCBP3 ZNF304 GPS1 TRAPPC2B PHC1 NFAM1 ACTL8 KBTBD2 ZNF773 CACNB2 MED26 RPUSD1 MAP1S UBE2G1 ATP5MGL SEMA3D SLC27A1 CHTF18 SGO2 CCDC154 BMPER PAFAH1B1 MEI1 ZNF587B ZNF134 ZNF264 MRPL50 ZZEF1 NMB UQCC4 RCN2 UFD1 TSR3 THAP7 ZSCAN1 ALPK3 MSANTD3 TOP3B PPM1F RHOBTB1 CDC45 P2RX1 SLC39A12 CLK1 FNIP2 AOX1 GHRHR RAB36 RIMKLB TBC1D2B ANO8 B3GNT3 PPID MRPS34 ATP2A3 ZNF154 RTKN2 ZNF329 ATP8A2 CHMP2A PGLS LNX2 ZNF324B MYBBP1A GFER A2ML1 ZBED6 PLPPR1 RRP7A IFT140 MYC ATP2B4 DRAM1 RPS5 ZNF189 SREBF2 KCNN1 SPATS2L NDUFB10 ACSBG1 INVS PKD1 RPL18A PPP3R2 SNU13 BAIAP3 MAIP1 LRATD2 MED11 CAMKK1 PHF5A ACO2 TNFRSF13C SKIC8 OR7A10 CSDC2 TDRD3 HSPD1 GNPTAB POLR1D TCF20 FAHD1 KIF1C CCDC137 CNEP1R1 L3MBTL2 SDF2L1 ZNF671 C2orf69 VMO1 TENT4B HEXD ADO PEAK1 SLC5A5 UBE2M PARPBP TSR1 PZP LRRC45 JMJD1C PDGFC SHISA8 YDJC ZNF446 CLCN7 ZNF544 NDUFA6 ALYREF RAC3 ANAPC11 CIAO3 HGS BAAT BBS9 PDE6G POU5F1B CHD9 UBE2L3 GPR12 GP1BA CAMTA2 EPG5 C1QL3 GNG13 SMDT1 ZNF548 PYCR1 OR7A5 POLR3H CEMP1 ELOA2 STX17 RANGAP1 TPSAB1 GTF3A REEP3 ENO3 ZNF132 TRPV3 TEF GNPTG ZNF837 MPG PRSS27 PLXDC2 NPB FKBP9 SETBP1 CYBC1 FOXK2 ALOX15 SPMIP2 IDH3A POLDIP3 PMM1 IGSF21 FTCDNL1 SPNS3 SGSM2 ZNF749 ZSCAN18 CRAMP1 COLGALT1 ZNF551 RIMBP3C E4F1 ECI1 ZNF416 SIN3B RFNG SOX8 ZNF805 A2M BZW1 LMF1 UNC13A ZSCAN22 NEBL SLC27A5 ARID5B ZNF419 ZNF550 RPL3L MAPK1 ARRDC2 RSPH14 CHRNA3 ALDOB NAGA NIBAN3 PDPK1 ZC3H11A HEATR3 JAK3 HAGH ANKFY1 TM4SF5 XRCC6 MYADML2 TYW5 PFN1 INCA1 WDR73 MLST8 SERHL2 CDX2 YPEL1 CENPX ZNF324 SEMA3E HSPE1-MOB4 MEIOB SCIMP ASPSCR1 SNX20 ZNF497 HS3ST6 MOB4 CCDC134 CYP2D6 TBL3 PCYT2 ZIK1 NOD2 RNF225 ZBTB45 ARL5B INSL3
Column: media-2.xlsx-ST17-Unnamed_4

Genes (186): SLC25A11 TRMT10C TRAPPC2L ZNF778 SSTR4 C8orf48 EIF2AK4 KLF17 PATZ1 DLC1 CST1 THBS1 CDH15 RNF167 CPNE7 C17orf107 ABI3BP TMEM45A INCA1 IFI44 HORMAD2 MLF1 MTMR3 NAV2 RFPL1 E2F8 CDIN1 FOXA2 PRMT3 CST5 NR2F2 ASCC2 ERMAP ZDHHC13 TRMT9B SRP14 NKX2-4 GPR15 LIMK2 IMPG2 ARMH1 CTU2 TXNL1 PDZRN3 FILIP1L NIPSNAP1 AP1B1 DMAP1 TRIM13 ZMAT5 RPAIN SSR3 PABPN1L GLTPD2 DBX1 ZNF232 VMO1 KCNAB1 DPH6 MEIS2 TMEM53 COL8A1 SPRYD7 ST3GAL6 RNF166 UQCR10 SPAG7 CCDC157 RGMA FAM86B1 SEC14L2 SLC22A31 CASTOR1 ARL11 HTATIP2 ADGRL4 SELENOM KPNA3 CHRNE PTPN5 FSIP1 USP6 LIF THOC5 CMSS1 TBC1D23 FAM86B2 SLC6A9 NXT1 PAX1 VEPH1 SHOX2 NIT2 GPR176 SEC14L3 KCNRG SPATS1 PHF11 CLDND1 PIEZO1 RABEP1 BUB1B CYBA RSRC1 IVD SLC6A5 PTGFR ZNF691 OSBP2 CHMP1A RNF215 THBD ATP6V0B EMID1 MINK1 SNAI3 FRG2C ONECUT2 CDK10 ERI3 BTBD19 EBPL FLRT2 IL17C GAS2L1 KIF1C GZF1 MORC2 TMEM125 SCIMP GP1BA CPOX CABP7 ADGRL2 APMAP CST9 TIPARP SVBP SLC52A1 NEFH PTX3 BEST4 INSM1 PLD2 ENO3 PAK6 CAMTA2 RCBTB1 TBC1D10A IFI44L ZNRF3 VPS9D1 RPUSD2 TMCO5A FDFT1 NF2 CSRP3 CST2 LNP1 WDR7 BOD1L2 ZNF770 CCDC9B DCBLD2 CST9L PIK3IP1 TSLIG3B SF3A1 ADGRG7 MRGPRX2 NDST3 RASGRP1 TFG RNF220 LEKR1 PCNP CEP97 TOMM70 CNTN3 OSM LONRF1 CCNL1 PSMB6 MTFP1 CDH10 INPP5J
Column: media-2.xlsx-ST18-Unnamed_3

Genes (184): SLC22A31 SPRYD7 TOMM70 DCBLD2 ATP6V0B RGMA AP1B1 TXNL1 APMAP GLTPD2 NIT2 CHRNE PLD2 TRAPPC2L LIF ST3GAL6 CAMTA2 TIPARP CST2 CCNL1 BEST4 RCBTB1 CNTN3 LNP1 DLC1 SELENOM MTFP1 THOC5 KPNA3 CHMP1A CST9L FILIP1L CDIN1 SLC52A1 TRMT10C CPOX PABPN1L FOXA2 MLF1 DBX1 ADGRG7 SRP14 RNF220 PSMB6 SF3A1 CEP97 ZDHHC13 IVD FSIP1 GPR176 PDZRN3 CTU2 ADGRL2 CLDND1 OSM RASGRP1 MINK1 COL8A1 HORMAD2 RABEP1 CDK10 BOD1L2 UQCR10 CSRP3 ZMAT5 RNF166 ARMH1 RFPL1 CCDC9B KLF17 SSTR4 ZNF770 C8orf48 IFI44 ERMAP TRIM13 ERI3 ENO3 SLC25A11 NIPSNAP1 CMSS1 SPAG7 NF2 TMCO5A SEC14L3 NAV2 PIK3IP1 PTGFR USP6 NKX2-4 ASCC2 ZNRF3 SCIMP RSRC1 IL17C MEIS2 ARL11 OSBP2 BUB1B SEC14L2 FAM86B2 RPUSD2 FDFT1 SHOX2 ZNF232 TBC1D10A SLC6A5 ZNF778 PAX1 NXT1 GZF1 CST1 CST5 IMPG2 RPAIN CDH10 RNF167 CDH15 ZNF691 PTPN5 KCNAB1 WDR7 PCNP INSM1 INCA1 TFG CCDC157 KCNRG THBD CYBA LIMK2 TRMT9B KIF1C NEFH FAM86B1 CASTOR1 EBPL INPP5J TMEM125 EMID1 PRMT3 ADGRL4 SVBP VPS9D1 LONRF1 LEKR1 CABP7 VEPH1 CST9 PIEZO1 MRGPRX2 EIF2AK4 GPR15 ONECUT2 ABI3BP FLRT2 HTATIP2 TBC1D23 TMEM53 GP1BA DPH6 TSLIG3B VMO1 MTMR3 PTX3 TMEM45A NR2F2 RNF215 IFI44L SNAI3 E2F8 DMAP1 SLC6A9 BTBD19 FRG2C CPNE7 NDST3 SSR3 THBS1 C17orf107 PHF11 PATZ1 MORC2 GAS2L1
Column: media-2.xlsx-ST18-Unnamed_4

Genes (480): TFEC SAAL1 ATP6V1E2 PDZRN4 INPP5E EIF4G3 PSD4 LSAMP HS6ST3 WDR6 QRICH1 UBE3B MSRA MTMR3 KLF7 CADM2 TANC2 TPH1 GNAT2 GPR61 ACVR2A HSPE1-MOB4 FGF14 RASA4B HEXIM2 RHOA NTM BLK GMPPB SORT1 ERI3 HCRTR2 ARL17B IP6K2 HERC4 BSN MAPK1 SPMIP2 MYO1H FRS3 MOB4 AK5 CTBP2 LEMD2 PCCB PHACTR1 ZNF821 CELA2B PAM GIP PTGER3 KCNJ12 SMC1B TMEM161B ERFE PRKAR2A MAST2 ELAVL2 GIN1 ARHGAP27 AP2B1 CYB561D1 DBN1 ATP5MF-PTCD1 ZBTB45 PMFBP1 CUX1 GNB1 USP49 ADGRL4 PSMA5 PHC1 RNF123 ZNF592 EXOC4 CDH2 ECM1 MAPT PMPCA MYBPHL ASCC3 MALRD1 ARHGAP15 DAB1 CHCHD3 SYT16 IST1 FTO ATP2A1 RASD1 FNIP2 DPYD KCNQ5 XKR9 CRADD LIN28B VAMP3 ATE1 DIS3L ILKAP DENND1A SIL1 DALRD3 TNRC6B RNASEL CA10 SLC7A6 CBX5 NMB COPZ2 UTS2 ARID2 KLHDC8B RBM5 PRPF3 FIGNL1 FKBP9 DAG1 RABGAP1L GRIK5 COQ10B NAB2 ROBO1 ZCCHC7 DNAJC16 HLA-G KLHL29 HP1BP3 NEBL CCDC71 PNMA8B MARS2 LRRTM4 GALNTL6 CALN1 SIRT1 BDNF NMUR2 TXNL4B HOXB1 TBX6 LRWD1 GRB10 TOX3 STOML1 SKAP1 FCHO1 TMEM108 DDC EIF4G1 SOX6 MAD1L1 AS3MT RARRES1 CXXC4 IPO9 HYAL1 WDR73 MTMR9 TMEM116 MVK MEF2C ZNF789 TRAIP BEGAIN CAMKV ZFP91 ALG10B DEFB134 MRPS21 ACBD4 CD68 PTCD1 NRBF2 ANKFY1 TCF20 SUSD4 VRK2 L1TD1 PDE1C STX4 TMEM52 M6PR SLC3A1 PDE4B KCNT2 PATJ NADK RASL10B SGCZ TUFM HNRNPD DDI2 GRK6 MFSD2B DCTN3 SKOR1 PACS1 A2M FOXP4 OTX2 EPC2 FBXO5 CACNA1H C3orf62 PPM1L ZBTB16 USP4 SEC11C PIEZO1 GNAI3 TRIM13 GOSR2 RBM6 HTR6 CLN5 OR5B2 SH3BP2 LONRF1 NICN1 MACIR RPRD2 SPI1 IP6K1 DNPH1 GNAO1 MST1R SCAF8 POU2F2 PPIP5K2 ZNF446 EIF2AK4 SMAD5 RGS16 MMAB SPRYD7 KCTD10 TTC12 ENTR1 PCDH15 APOE ATP8A1 ERBB4 PCSK2 MAPKAP1 MON1A PTPRD MSRB3 CYB561 TCTA PPP2R3A SLC27A5 NEMP2 SAMD5 FAM185A PLCL1 SEC11A LRMDA USP19 TSPAN5 STAG1 TARS2 TTC36 RASGEF1C AJAP1 FBXL13 PREPL KPNB1 DOLPP1 FNDC5 MED9 KANSL1 MAP1S MEIS1 MAP2K5 C3orf18 UBXN2A SDK1 CPNE8 PMPCB HEMK1 SEMA3F TTBK1 PAX5 PRAG1 LACTB2 UBXN7 MAPK8IP3 NMD3 CRY1 SGF29 TNFSF13 BIN3 NRXN1 DIPK1A THRA RFTN2 NOL4 MSL2 IHO1 ZIC4 PSMC2 TOMM6 UBA7 ZMYND10 HIC1 LMOD1 KSR2 PRICKLE4 ANKK1 HMGN1 CIMIP7 IFT140 NOVA1 NEK6 GAPVD1 CEP120 ZFP57 AUTS2 ORAI2 SRF ST18 MLF1 HEXIM1 PER1 GSK3A SH2B1 HPR CIART SLC38A2 SNAP91 BUD13 PSMC3 SND1 PLEKHM2 MFHAS1 ATXN1L PAX8 POC5 RGS17 IER5L ALG10 DNMT3A ALKBH4 MTNR1B TAB1 PRR7 RBFOX1 PTK7 HP UNC5D DHODH DOC2A ERI1 SLC6A3 IMPDH2 FBXL3 SOX5 YARS1 APOC1 AKAIN1 ATAD2B MYCBP2 PTPRG SNTG1 MEIS2 TRPS1 HNRNPK DIPK2A KCNIP4 TRPC7 AGPAT4 PPM1B SPPL2C DRAM1 AMIGO1 CPLX2 ASB1 ZIC1 S100PBP NAV1 KHDRBS2 DGKG ARIH2 PER2 YTHDC1 EGR2 SULT1A2 WDCP ANP32E CRAMP1 NSF AMIGO3 KCNRG WNT3 AURKB ATXN7L2 YWHAB SLC26A5 TMEM204 CDHR4 XKR6 PER3 TET1 SNAPC5 RNF4 GPC6 FANCL SIRAL2 SLC18A2 SEMA3D POLR2J2 NHSL3 CAMKMT TNKS STH TFAP2B NCKIPSD DRC11 PHF2 RASA4 SACK1B IFT54 NPEPPS PTPA REEP3 ROBO2 FOXP2 JMJD1C PLEKHM1 CLN3 ZCCHC2 IQCF1 SHISA4 PRLR C1orf54 SLC39A13 TMED6 NRXN3 SCN8A CYP2W1 TBC1D5 SPTSSB PDZD8 HOXB2 MACROD2 ILF3 RTN4RL1 CA14 IGF2BP1 IKZF1 BOLL CUL9 DNAJC2 PITPNC1 OLFM2 HTR4 TMEM247 TCF4 CARD9 MYBPC3 CRHR1 CHMP7 SEMA6D APOBR FAT3 MPPED2 PHACTR2 CALML6 PKP4 AXDND1 PRSS35 SCAF11 MLLT10 KLRG1 TIPIN DRD2 WIPF2 SYPL2 KLHL30
Column: media-2.xlsx-ST20-Unnamed_2

Genes (479): EIF2AK4 TARS2 PAX8 ZFP57 EIF4G3 NMB OLFM2 IST1 PREPL CRAMP1 SDK1 DNPH1 PAM SAAL1 TNRC6B RASD1 CAMKMT TFEC DENND1A CRHR1 UBA7 UBE3B SAMD5 SMC1B AUTS2 CPNE8 IMPDH2 HSPE1-MOB4 PDZRN4 RASA4B SORT1 TANC2 KHDRBS2 IP6K2 JPT2 RNF4 DDI2 ZIC4 AJAP1 DIPK2A PLCL1 KLHL30 HEXIM2 IGF2BP1 MYBPC3 PTPA AMIGO1 HTR6 KPNB1 SUSD4 MARS2 KLRG1 FOXP4 RGS17 GPR61 BEGAIN ATXN1L SPPL2C GALNTL6 ENTR1 PACS1 SYPL2 PMFBP1 MSRB3 TTBK1 MACROD2 MEIS2 TBX6 ALKBH4 FBXL3 SMAD5 S100PBP WDR73 USP19 RNASEL PHC1 KCNRG PTGER3 MYO1H KLHDC8B PTPRG DRD2 TOX3 CLN3 FGF14 OR5B2 PSD4 DAG1 PER1 PPM1B DRAM1 STX4 CEP120 ATP8A1 CA14 FKBP9 AS3MT KCNT2 ZNF789 LRWD1 HPR TMEM52 APOE GRK6 CAMKV SEC11C MED9 CHCHD3 CA10 PTK7 CALML6 AP2B1 KSR2 POC5 PMPCA SLC39A13 ZCCHC7 HEXIM1 ALG10 GAPVD1 ECM1 CDHR4 PRPF3 RBM6 DALRD3 SLC7A6 TTC12 ZNF446 YARS1 DDC DRC11 SOX5 CELA2B DCTN3 CPLX2 TFAP2B ARID2 SEMA3D CADM2 ASCC3 SNAP91 MALRD1 ATP5MF-PTCD1 SIL1 YWHAB DNAJC2 TRPC7 NTM ARHGAP27 SEMA3F YTHDC1 ELAVL2 APOBR ST18 DIPK1A TNKS KLHL29 LSAMP BUD13 NHSL3 BIN3 ORAI2 SPRYD7 C3orf62 JMJD1C AURKB LACTB2 TUFM HTR4 SNAPC5 WNT3 PPIP5K2 NRXN3 RABGAP1L ROBO1 SLC38A2 MAP1S RNF123 MLF1 AMIGO3 IFT54 HOXB1 ASB1 MEIS1 SKAP1 DNAJC16 TRPS1 DNMT3A FAT3 SH3BP2 NEMP2 MST1R SND1 ZIC1 PCCB SLC18A2 ACVR2A PHACTR2 LIN28B PPP2R3A GNB1 EXOC4 AKAIN1 CCDC71 GNAO1 ERI1 CYP2W1 ADGRL4 CACNA1H PRKAR2A DBN1 COQ10B PSMA5 GRB10 MOB4 CDH2 MTNR1B SLC26A5 RARRES1 TRIM13 SRF MYBPHL RGS16 EPC2 BSN PPM1L SNTG1 STOML1 NSF AXDND1 HS6ST3 KCNQ5 CUX1 PKP4 IKZF1 NAB2 ZNF592 M6PR ANKK1 TRAIP EIF4G1 IPO9 ZFP91 PDE1C IP6K1 SH2B1 GPC6 HERC4 PCSK2 ALG10B FBXL13 QRICH1 AGPAT4 AK5 UTS2 LRRTM4 UBXN2A SCAF11 PSMC3 VAMP3 ANKFY1 FCHO1 RASGEF1C PAX5 MON1A SYT16 SEMA6D L1TD1 NICN1 GRIK5 NRBF2 ANP32E ZNF821 ATE1 MAIP1 MPPED2 CIMIP7 WIPF2 CALN1 FIGNL1 OTX2 HP MAD1L1 POU2F2 PHF2 PNMA8B PTCD1 NEBL ATAD2B PITPNC1 MTMR9 FAM185A HYAL1 CD68 MAP2K5 USP49 NCKIPSD TOMM6 DPYD NMUR2 SLC27A5 ERI3 NADK PRLR TBC1D5 SOX6 SIRT1 TMED6 BLK ZBTB16 ARL17B IFT140 STH PRSS35 XKR6 KCNIP4 TTC36 QARS1 SEC11A THRA MAPKAP1 MTMR3 ZCCHC2 KLF7 C1orf54 SCAF8 INPP5E CYB561D1 PTPRD ARIH2 CUL9 CIART TMEM116 HNRNPK MLLT10 MFSD2B MAST2 CRY1 HOXB2 MSRA APOC1 ATXN7L2 MAPK8IP3 RPRD2 ROBO2 ARHGAP15 UNC5D HLA-G RHOA TMEM161B TCF20 TCF4 ILF3 SPTSSB ATP2A1 SACK1B NPEPPS SHISA4 DIS3L SPI1 CXXC4 TET1 VRK2 BOLL PMPCB RTN4RL1 LOC730098 MMAB PER2 DHODH ACBD4 MAPK1 SKOR1 GNAI3 PDZD8 HNRNPD SLC3A1 HIC1 TIPIN PRR7 REEP3 KCNJ12 COPZ2 GIN1 WDR6 RFTN2 IHO1 CARD9 MSL2 TAB1 PSMC2 MFHAS1 NOL4 CYB561 SGCZ MVK TSPAN5 FNDC5 FBXO5 KANSL1 ERBB4 PATJ SULT1A2 SGF29 NAV1 FOXP2 CRADD USP4 WDCP HP1BP3 DGKG LEMD2 GOSR2 KCTD10 NOVA1 CTBP2 ERFE RASA4 MEF2C TMEM108 ZMYND10 MYCBP2 TXNL4B TCTA DOC2A PIEZO1 LRMDA CBX5 FNIP2 SLC6A3 LMOD1 GNAT2 NRXN1 PDE4B IQCF1 PLEKHM2 STAG1 ILKAP GIP ATP6V1E2 TMEM204 CLN5 GMPPB IER5L POLR2J2 EGR2 TPH1 MACIR GSK3A NMD3 DAB1 TNFSF13 RBFOX1 FANCL ZBTB45 XKR9 FRS3 SCN8A SPMIP2 FTO RBM5 BDNF HMGN1 SIRAL2 C3orf18 HCRTR2 PLEKHM1 PHACTR1 HEMK1 DEFB134 PCDH15 UBXN7 MAPT A2M LONRF1 NEK6 CHMP7 PER3 DOLPP1
Column: media-2.xlsx-ST20-Unnamed_3

Paper: PMC10863010
